Paper: PMC13561602
Gene lists read by software from the paper's tables and supplementary files (Rummagene). Names were converted to human gene symbols, whatever the organism studied; row order is not kept.

Column: gs-15-08-211-supplementary.pdf-1-Cytokine
Genes (25): CCL2 CCL27 CCL5 CCL7 CXCL10 CXCL9 HGF IL10 IL13 IL15 IL17A IL18 IL2 IL3 IL4 IL5 IL6 IL6R IL7 IL9 KITLG LIF MIF TNFSF10 VEGFA
